Source: Rummagene, which extracts columns of genes from supplementary tables. Genes are given as human symbols even where the study used another organism, and not in the table's order.

Genes (79): ACP1 ADSL ALYREF ANPEP ANXA1 ANXA2 AS3MT ASAH1 ATP5PF ATP6V1E1 BLOC1S1 BLOC1S4 CBR1 CCT5 CCT7 CDK16 CERS2 CFL2 COPE CSNK2A1 CYP46A1 DCTN3 DCXR DDAH1 DDX21 DHRS11 DRG2 EEF1D ESD ETFA ETFB ETFDH HADH HMGB2 HSD17B10 HUWE1 ITPK1 KCTD12 KRAS MAGOHB METTL17 MIF NANS NDUFA2 NDUFA8 NDUFB5 NLRC3 PARG PCOLCE PDIA4 PHPT1 PIN1 PLIN2 PON2 PRDX1 PSAP PSMA4 PTPN3 RARS1 RNF113A RPE RPN1 RPN2 RPS12 SCP2 SERPINB1 SNCA SNX12 SPARC SRP19 TATDN1 TGM5 TMIGD1 UCHL3 UGT2A1 UQCRC2 UQCRFS1 VDAC2 YWHAE
Column: DataSheet_1.xlsx-Figure_5A_5B-Gene_name
Caption: assess the similarities within samples and whether the samples could be grouped well ( **Supplementary Figure 1**)  Click here for additional data file

Paper: PMC10702536
